Paper: PMC2674038
Source: Rummagene, which extracts columns of genes from supplementary tables. Genes are given as human symbols even where the study used another organism, and not in the table's order.

Column: 1471-2172-10-18-S4.xls-Sheet1-Additional_file_4
Caption: ddCt = dCt(test sample) - dCt(U937 control). Primer sequences are listed in Additional file **4**  Additional file 4List of primers. Shown are sequences of 61 primer sets used for real time PCR  Click here for file
Genes (54): IRF9, NFIL3, TLR2, MEF2C, CD38, KAT2B, EGR1, PLAU, KLF2, IRF7, CXCL2, NCF1, IL6, HDAC7, BCL6, LAMB3, JAK3, CD14, MAFB, ID3, IL1B, MYD88, RB1, EGR2, MEF2A, MMP7, IL1A, TCF7L2, CCL3, H2AZ2, MEF2D, CCL4, TCEAL1, MEF2B, ITM2B, CAMP, CTSG, MPO, HES1, SGK1, CD83, TNFSF13B, C3, IFNB1, A2M, CXCL8, GAPDH, HDAC5, CCL20, MMP9, FOS, FOXA2, CD69, KLF4

Column: 1471-2172-10-18.nxml--Unnamed_1
Caption: Expression data of 24 top regulated transcriptional regulators from U9**3**  Cross validation of 24 transcriptional regulators by real-time PCRgeneMEF2AMEF2CMEF2DHLX1BRIHDAC5H2AVNur77BCL6EGR1FOSID3IRF9EGR2KLF2FOXA2HES1KLF4OCT2TCF7L2IRF7HDAC7PCAFMEF2B
Genes (21): KAT2B, HDAC5, HDAC7, FOXA2, BCL6, EGR1, MEF2D, IRF9, H2AZ2, IRF7, MEF2A, KLF4, EGR2, ID3, FOS, HES1, KLF2, ITM2B, MEF2B, MEF2C, TCF7L2
